Paper: PMC5787438
Gene lists read by software from the paper's tables and supplementary files (Rummagene). Names were converted to human gene symbols, whatever the organism studied; row order is not kept.

Column: oncotarget-09-1279.nxml--Type_of_Cancer
Caption: to predict good prognosis in cancer patients, with pooled HR of 0.58 (95% CI: 0.**3**)  The validated target genes of miR-494 in the eligible studies in this meta-analysisc-MycSOX9PTENIGF1RCUL4ABmi 1, ADAM10c-Myc, SIRT1FOXM 1
Genes (6): BGLAP CS GC MMP8 NPC1 PC

Column: oncotarget-09-1279.nxml--Validated_target_genes
Genes (5): CUL4A IGF1R MYC PTEN SOX9
